Paper: PMC11727246
Gene lists read by software from the paper's tables and supplementary files (Rummagene). Names were converted to human gene symbols, whatever the organism studied; row order is not kept.

Column: ADVS-12-2406509-s003.docx-2-Gene
Genes (168): ABAT, ABI2, ACOT7, ALDH6A1, APOD, APOE, ATP1A3, ATP2B1, ATP2B4, ATP5F1A, ATP6V0A1, ATP6V1B2, AUH, BAIAP2, BASP1, BCLAF1, BIN1, CA2, CACYBP, CALR, CANX, CAPN1, CBR1, CBX5, CCAR2, CD99L2, CENPV, CKB, CLSTN1, CNN3, CNP, CNTN1, CS, CSTF3, CTSB, CYRIB, DARS1, DAZAP1, DCLK1, DDAH1, DDX1, DNPEP, ECHS1, EEF2, EIF3I, ENO2, EPB41L1, EPHA4, ERP29, FARSA, FARSB, FLOT1, FSCN1, FTL, G3BP2, GANAB, GAP43, GCN1, GIT1, GJA1, GLOD4, GLYR1, GNAO1, GOLGA3, GOT2, GPHN, GYS1, H1-10, HADH, HDGFL2, HMGA1, HNRNPA0, HNRNPUL1, HPRT1, HSDL2, HSP90B1, HSPA5, IQGAP1, ITM2B, KARS1, KPNA4, LANCL1, LMNB2, LRRC47, LRRC59, LUC7L3, MAP1A, MAP1B, MAP2, MAPK1, MAPRE2, MDC1, MDH2, MSH6, NAE1, NAPG, NCAM1, NCKAP1, NDRG3, NDUFV1, NDUFV2, NES, NID2, NONO, NSF, NUMA1, P4HA1, PAK1, PDIA3, PDS5A, PDXK, PFN2, PHGDH, PLP1, PODXL, POGZ, POSTN, PRDX3, PRPF4, PSIP1, PSMC1, PSMC5, PSMD1, PSMD4, PTN, PTPRZ1, QARS1, RAD23B, RALY, RPL10, RPL32, RPL8, RPLP0, RPS5, RRBP1, RTN3, SDHB, SEPTIN7, SF3A1, SF3B6, SFPQ, SLC16A1, SLC1A3, SLC2A1, SLC3A2, SLTM, SRI, STXBP1, SUGP2, SYP, TJP1, TMED10, TMPO, TOLLIP, TOMM70, TPR, TRAP1, TSLIG3B, U2SURP, UCHL1, UGGT1, VCL, VIM, WASF2, WDR37, YARS1, YWHAB, ZNF207
